Paper: PMC8996064
Gene lists read by software from the paper's tables and supplementary files (Rummagene). Names were converted to human gene symbols, whatever the organism studied; row order is not kept.

Column: Table_1.xlsx-Sheet1-Unnamed_2
Caption: gene symbols, p-values, PFP, and the FC values from the RP, are listed in **Supplementary Table 1**  Click here for additional data file
Genes (91): GGH, MYOC, DES, DNAJB6, HLA-B, TRIM49, CKMT2, CXCR5, ATP2A1, RGS5, PGAM2, MUTYH, MXRA5, STRIP1, LGALS3, IGLL5, TRIM35, ACTC1, TNNI1, COL18A1, VOPP1, GIMAP8, ACTBL2, CASQ2, ACTA1, SMARCE1, ELN, ALDOA, ABHD10, TUBA1B, CKM, MYBPC1, DUT, MYH7, OLFM4, TNNT3, MB, MYL2, BGLAP, SAMD9L, ART4, COPZ1, RTP3, GIMAP4, TNNT1, CHRNA5, TPM2, KLHL41, TMEM272, THTPA, HAMP, PLAAT4, VPS13A, TTN, MYL4, CD209, GFUS, GABRA2, TNNT2, AK9, HSPB1, MUC5AC, ATP6V0D1, TPM1, ABI3BP, MYL1, MYH6, DDIT4, NEB, HLA-A, NKX2-3, ZNF845, TNNI2, RAB18, TNNC2, JPH2, IGLL1, IGL, IGH, PCMT1, SSX2IP, TNNC1, PCP4, RERGL, PLD3, MYOM1, TPM3, LDB3, PSAPL1, FAM111A, CHTOP
